Gene lists read by software from the paper's tables and supplementary files (Rummagene). Names were converted to human gene symbols, whatever the organism studied; row order is not kept.

Genes (54): PAN2, USPL1, USP50, USP43, USP14, USP8, USP4, USP38, USP45, USP17L2, USP13, USP46, USP3, USP11, USP1, CYLD, USP31, USP16, USP7, USP26, USP39, USP6, USP29, USP42, USP27X, USP21, USP49, USP25, USP9X, USP51, USP32, USP34, USP20, USP40, USP35, USP33, USP18, USP2, USP53, USP28, USP36, USP54, USP44, USP47, USP24, USP37, USP22, USP15, USP19, USP30, USP10, USP12, USP48, USP5
Column: 12882_2023_3215_MOESM1_ESM.xlsx-Supplementary_Table_1-Table_S1_Information_of_54_ubiquitin-specific_proteases; 12882_2023_3215_MOESM1_ESM.xlsx-Supplementary_Table_1-Unnamed_2
Caption: Based on the previous literature, 54 ubiquitin-specific proteases (USPs) were identified [7] (Supplementary Table **1**)  Additional file 1: Table S1. Information of 54 ubiquitin-specific proteases

Paper: PMC10230779
